Paper: PMC9903682
Gene lists read by software from the paper's tables and supplementary files (Rummagene). Names were converted to human gene symbols, whatever the organism studied; row order is not kept.

Column: mmc13.xlsx-S12-Unnamed_6
Caption: of 133 as SNP-CNV near, and 11% (13 out of 133) as SNP-CNV far (**Table S12**)  Table S12. Fine-mapped association regions for the six quantitative traits used to assess the relationship between CNV and SNP GWAS testing, relating to Figure 4
Genes (74): ACAN, ACSS2, ADAMTSL3, ASIP, C4A, C4B, CDK11A, CHMP1A, CNIH3, CPED1, CSH2, DBNL, EDNRB, EVPLL, EXOC2, FAM3C, FANCA, FBRSL1, GDF5, GOLGA6L1, GOLGA6L2, GOLGA6L4, GOLGA8F, GOLGA8G, GOLGA8M, GSDMC, HERC2, HLA-B, HLA-C, HLA-DQB1, HLA-DQB2, HLA-DRA, HTR4, L3MBTL3, MICA, MUC22, NBPF1, NPIPB6, NPIPB7, NPIPB9, OCA2, OR4F5, PHF20, PKD1, POLR2J3, PRAG1, PRDM7, RASA4B, SH2B1, SLC38A9, SMURF2, SNX16, SPDYE1, SPDYE2, SPDYE5, SPDYE6, SPG7, SPIRE2, SSH2, TAP2, TNXB, TPCN2, TRIM49C, TRIM64, TSBP1, TUBB8B, UBE2D4, UQCC1, VARS2, WDR90, WNT16, ZDHHC11B, ZNF638, ZNG1A

Column: mmc10.xlsx-S9-Unnamed_6
Caption: lambda of 1.382 (Figures 3B and 3C; Table S2). Most fine-mapped regions were small (**Table S9**)  Table S9. All fine-mapped significant association regions for all UK Biobank ICD10 disease codes tested, relating to Figure 3
Genes (95): ABCA7, AKAP17A, ANKRD50, ASMT, BMP1, BRD4, BTN3A1, BTN3A2, BTNL2, C4A, C4B, CCDC154, CCHCR1, CDC20B, CEP152, CHPF, DBNL, DCAF1, DDR1, DLGAP3, DPP6, EDN2, FBRSL1, H4C11, H4C8, HEATR6, HLA-A, HLA-B, HLA-C, HLA-DPA1, HLA-DPB1, HLA-DQA1, HLA-DQA2, HLA-DQB1, HLA-DQB2, HLA-DRA, HLA-DRB1, HLA-DRB5, HLA-E, HLA-G, HSPA1A, HSPA1B, ITSN1, KIF16B, LCAT, LPA, LRRC4C, MCCD1, MICA, MICB, MUC22, NOTCH4, OAZ2, OLFM1, PCDH11Y, PGM2L1, PLEKHG4B, PNMA2, PNPLA3, POLR2J3, PPT2, PRAG1, PRDM9, PRKRA, PRRC2A, PRSS1, PUM3, RAD51AP1, RASA4B, RCAN1, RHBDL2, RHCE, SLC2A9, SLITRK1, SLITRK5, SPDYE2, SPDYE2B, SPDYE5, SPDYE6, STARD3NL, SURF6, TAP2, TCF4, TCHH, TIMCC, TM2D1, TNS3, TNXB, TRIM31, TSBP1, TSPAN17, UGT2B10, VARS2, WHR1, ZBED11

Column: mmc6.xlsx-S5-Unnamed_6; mmc6.xlsx-S5-Unnamed_9
Caption: Table S5. Fine-mapped association regions for significant associations for standing height, relating to Figure 2
Genes (34): ACAN, ACSS2, ADAMTSL3, AKAP17A, C4A, C4B, CDK11A, CNIH3, CSH2, EVPLL, GDF5, GOLGA6L4, GSDMC, HLA-B, HLA-C, HLA-DQB1, HLA-DQB2, HLA-DRA, L3MBTL3, MICA, MUC22, NBPF1, PHF20, PKD1, SLC38A9, SMURF2, SSH2, TAP2, TNXB, TSBP1, UQCC1, WDR90, ZNF638, ZXDA

Column: mmc7.xlsx-S6-Unnamed_6
Caption: Table S6. Fine-mapped association regions for significant associations for asthma, relating to Figure 2
Genes (11): BTNL2, C4A, C4B, FBRSL1, HLA-DQA2, HLA-DQB2, HLA-DRB5, PRKRA, STARD3NL, TAP2, TIMCC

Column: mmc7.xlsx-S6-Unnamed_9
Caption: Table S6. Fine-mapped association regions for significant associations for asthma, relating to Figure 2
Genes (13): BTNL2, C4A, C4B, FBRSL1, HLA-DQB1, HLA-DQB2, HLA-DRB5, PRKRA, PRSS1, PRSS2, STARD3NL, TAP2, TIMCC

Column: mmc5.xlsx-S4-Unnamed_6
Caption: Table S4. Fine-mapped association regions for significant associations for hair color, relating to Figure 2
Genes (22): ASIP, CHMP1A, EDNRB, EXOC2, FANCA, GOLGA6L1, GOLGA6L2, GOLGA8F, GOLGA8G, GOLGA8M, HERC2, OCA2, OR4F5, PRDM7, SNX16, SPG7, SPIRE2, TPCN2, TRIM49C, TRIM64, TUBB8B, ZNG1A

Column: mmc5.xlsx-S4-Unnamed_9
Caption: Table S4. Fine-mapped association regions for significant associations for hair color, relating to Figure 2
Genes (21): ASIP, CHMP1A, EDNRB, EXOC2, FANCA, GOLGA6L1, GOLGA6L2, GOLGA8F, GOLGA8G, GOLGA8M, HERC2, OCA2, PRDM7, SNX16, SPG7, SPIRE2, TPCN2, TRIM49C, TRIM64, TUBB8B, ZNG1A

Column: mmc9.xlsx-S8-Unnamed_6
Caption: For most UK Biobank main traits tested, we discovered new CNV-specific associations (**Table S8**)  Table S8. All fine-mapped significant association regions for all UK Biobank main traits tested, relating to Figure 2
Genes (361): ABO, ACAN, ACAP3, ACSS2, ADAM29, ADAM8, ADAMTSL3, ADARB1, ADCK5, ADGRA1, ADM, AGRN, AKAP17A, ANAPC1, ANK2, ANKK1, ANKLE2, ANKRD30B, ANKRD50, ANO9, APOB, APOBR, ARHGAP27, ARHGAP39, ARL17B, ASIP, ASMT, ASMTL, ATXN2, B4GALNT3, BCHE, BDNF, BLM, BLTP3A, BMP1, BMP5, BRD4, BTN3A1, BTN3A2, BTNL2, C19orf47, C1QTNF12, C4A, C4B, CAPN15, CASP8, CCDC154, CDC20B, CDHR5, CDK11A, CELF4, CEP152, CHFR, CHL1, CHMP1A, CHPF, CHTF18, CIAO3, CNIH3, COL16A1, COL6A2, CPED1, CPSF1, CRACR2B, CREBBP, CRHR1, CSF2RA, CSH2, CYP4F11, DBNL, DCAF1, DCAF4L2, DCLK1, DGAT1, DHRSX, DIS3L, DLGAP3, DLL1, DMBT1, DPP10, DPP6, DST, ECHS1, EDN2, EDNRB, EP300, EPHA5, ERICH1, EVPLL, EXOC2, EXOC3, FAM120B, FAM135B, FAM20C, FAM234A, FAM3C, FANCA, FAT3, FAT4, FBRSL1, FCGBP, FIGN, FRG1, GAL3ST2, GATD1, GDF5, GMPPA, GOLGA6C, GOLGA6L1, GOLGA6L2, GOLGA6L4, GOLGA8F, GOLGA8G, GOLGA8M, GON4L, GPC5, GPR173, GPT, GSDMC, GYPA, GYPB, GYPE, HERC1, HERC2, HES4, HFE, HLA-A, HLA-B, HLA-C, HLA-DQA1, HLA-DQA2, HLA-DQB1, HLA-DQB2, HLA-DRA, HLA-DRB1, HLA-DRB5, HMX1, HTR4, IGFN1, IGSF9B, INTS11, ISL2, ITSN1, KANSL1, KIF1B, KIFC2, KLHL17, KNDC1, KRTAP1-3, KRTAP4-4, L3MBTL3, LCAT, LDLR, LPA, LRCOL1, LRRC14, LRRC37A2, LRRC37A3, LYPD8, MANEA, MAPK12, MAPK8IP1, MARK3, MCCD1, METRN, MICA, MTCL2, MUC1, MUC22, MUC5B, MXRA8, MYL5, NAV3, NBPF1, NCOA6, NDOR1, NKX2-4, NLGN4Y, NOC2L, NPIPB6, NPIPB7, NPIPB9, NSF, NUTM2F, OAZ2, OBP2B, OCA2, OLFM1, OPCML, OPN1LW, OPN1MW2, OPN1MW3, OR2M2, OR2M3, OR2T12, OR3A3, OR4F16, OR4F5, OR6Y1, OR8H2, OR9G1, PABPC4L, PCDH10, PCDH11Y, PCDH15, PDE12, PERM1, PFKM, PGBD2, PGM2L1, PHF20, PHRF1, PKD1, PLEKHG4B, PLEKHM1, PLEKHN1, PLGLB1, PLGLB2, PLXNA1, PLXNB2, PNMA2, POLRMT, PPIP5K1, PPP1R16A, PPP2R3B, PRAG1, PRAP1, PRDM7, PRDM9, PRKRA, PROM2, PRPH2, PRR35, PRSS1, PRSS2, PTAFR, RAD51AP1, RASA4B, RCAN1, RGPD1, RHBDL1, RHCE, RTP5, SACK1B, SAMD11, SBF1, SCG2, SCTR, SDF4, SH2B1, SH3BP5L, SHANK3, SHOX, SIGIRR, SLC12A7, SLC25A22, SLC25A6, SLC38A9, SLC39A4, SLC44A2, SLC49A3, SLC6A13, SLC6A18, SLFN14, SLITRK1, SLITRK3, SLITRK5, SLITRK6, SLX1B, SMG8, SMURF2, SNX16, SORCS1, SOX21, SPATA31D1, SPATA31D4, SPDYE1, SPDYE2, SPDYE5, SPDYE6, SPG7, SPIRE2, SPOCD1, SPTA1, SSH2, SSRP1, STARD3NL, TACR3, TAP2, TCF20, TCF4, TCHH, TEX30, TGIF2LY, TIMCC, TLR4, TM2D1, TMTC3, TNFRSF4, TNRC6C, TNS1, TNXB, TONSL, TOR1AIP1, TPCN2, TPO, TRIM40, TRIM49C, TRIM64, TSBP1, TSC22D1, TSNARE1, TSPAN17, TTN, TUBB3, TUBB8B, TUBGCP2, TUBGCP6, UBE2D4, UQCC1, UST, VARS2, VAV1, VCAN, VCY, VCY1B, VENTX, VPS28, WDR24, WDR90, WNT16, XG, XIRP2, ZAN, ZBED11, ZBTB34, ZDHHC11B, ZFHX4, ZNF136, ZNF169, ZNF229, ZNF350, ZNF433, ZNF441, ZNF469, ZNF516, ZNF543, ZNF557, ZNF585A, ZNF609, ZNF614, ZNF616, ZNF638, ZNF641, ZNF71, ZNF727, ZNF804A, ZNF804B, ZNG1A, ZXDA, ZYG11B

Column: mmc8.xlsx-S7-Unnamed_6; mmc8.xlsx-S7-Unnamed_9
Caption: Table S7. Fine-mapped association regions for significant associations for myocardial infarction, relating to Figure 2
Genes (21): BMP1, BRD4, CCDC154, CDC20B, CEP152, DCAF1, DLGAP3, DPP6, EDN2, ITSN1, LCAT, LPA, OAZ2, OLFM1, PGM2L1, PNMA2, RAD51AP1, RCAN1, TM2D1, TSPAN17, ZBED11
